Paper: PMC7653738
Gene lists read by software from the paper's tables and supplementary files (Rummagene). Names were converted to human gene symbols, whatever the organism studied; row order is not kept.

Column: 12887_2020_Article_2410.nxml--Online_discussion_forums_F_or_Blogs_B
Caption: used words and internet abbreviations. The threads were downloaded and extracted between 7 and **1**  Data Extraction SummaryF1F2F3F4F5F6B1F7B2F8F9F10F11F12F13F14
Genes (11): ATP5PF, F11, F2, F5, F12, F3, F8, F9, F7, F10, PLEKHM1
